Paper: PMC6952431
Gene lists read by software from the paper's tables and supplementary files (Rummagene). Names were converted to human gene symbols, whatever the organism studied; row order is not kept.

Column: 41467_2019_13973_MOESM4_ESM.xlsx-BioID-MS-Unnamed_2
Caption: to protein-protein interactions using affinity purification (AP) of tagged proteins40 or employing proximity labeling (BioID)4**1**  Supplementary Data 1
Genes (1593): NAT10 SENP5 NOP2 EFHD2 CFL1 BAZ2B MYH9 SLC25A3 H1-0 SLC4A1AP TCP1 SFSWAP NOC2L WDR76 IBTK CHAF1A TASOR AFG3L2 PML CSRP2 NUFIP2 ANXA2 PPP1R13B SVIL RPS20 CYFIP2 ACBD3 TMF1 FLYWCH2 CKAP4 CHD9 ELP6 FOXC1 SEC24C ATP2B1 SAFB2 PUM3 CDC40 GPATCH4 CCDC25 USP48 SDCBP PCM1 ARK2N EXOSC9 GSPT1 ITPR2 H2AC1 STK38 PALM2AKAP2 GOLGA5 TNIK PSMC5 CUX1 ABCF2 RPL11 BTF3 MTDH TUBA1C KIF23 TMEM9 ZNF384 ARID3B SNRNP70 RNPS1 HNRNPR KBTBD6 BYSL HMGXB4 PLEKHA6 CTPS1 RBM22 VAMP3 RPS6 TMEM201 RAB4A KPNA2 PSMC2 RBBP6 E2F6 RNGTT MSH6 ZNF106 VAPB ORC2 PCNP CLINT1 ANKS1A CGN KPNA4 MDN1 PUS7 ISG20L2 PRPF38B DLGAP5 SIN3A HNRNPA0 RRBP1 POLR1E WAPL RACK1 NFIC DDX5 CCDC43 RGPD8 LUC7L2 KANK2 BUB3 YTHDF1 KIF5B ZC3HAV1 ANKRD28 BOP1 PRDX2 DDX55 KRT8 SCAF11 NME1 MACROH2A1 POLD3 FN3KRP NPM1 FLNA NOC3L H2BC18 GRB2 ISOC2 XPOT XRCC6 DSC2 PKP4 PINX1 TBL3 RAB18 H2AC6 BBX SF3A3 CHD3 TPX2 PRPF3 ANP32E ZNF280C PLK1 SEC61B CCT4 XRCC1 RPL19 CEP131 SUPT5H RPL31 IGF2BP3 HSP90B1 AGTPBP1 RNF113A GOLGB1 SUMO1 FMC1-LUC7L2 ASNS ZNF638 WIPI2 EIF2AK3 GTF3C4 LETM1 CORO7-PAM16 RPL18A SNX1 TEX9 DDX41 YWHAQ EEF2K LYN NSD2 YEATS2 KIAA1671 EIF4G1 H2AC7 DDX20 DST GTF2F2 RRP8 SCAF4 MCCC2 TBC1D15 PWP2 ACSL3 ESYT1 FAM32A VMA12 EIF5 C19orf53 UTP11 SNRPE ZNF512 WDR44 CTR9 KIF20B CDC123 STX4 DHX37 TIMM50 CDKAL1 URB1 UBIAD1 EIF3A ARHGAP32 ZBTB10 GOLGA3 MACO1 PGRMC2 SMARCA5 EIF3C PRSS1 DIDO1 MROH1 PRPF40A GPALPP1 KRT6A SUMO2 STAT1 MAGED2 NUP214 PARP1 PSME3 HNRNPU CDK3 NSA2 NUDT5 UTRN TXNL1 ZNF592 CD2BP2 SRRM2 NUCKS1 DHX16 KNL1 MAPRE1 DDX3X MATR3 STT3B PRP4K MCM3AP PATJ FXR2 CHMP5 GTF2F1 DDX31 SLC25A13 COASY SMPD4 SH3D19 SLK KRT10 ASCC3 CWF19L2 TOR1AIP1 BRD3 SMARCAD1 HMGN2 RPL22 WDR70 TUBA1A UTP3 POLR2A TMPO HNRNPF VRK2 IGF2BP1 DDX39A PARD3 PARN KRT18 PRKDC STRAP EHMT1 SNX2 CHD4 EFHD1 HELLS POTEE AURKB TDP2 TJP1 ZMYM2 NFATC2IP AFG2A EIF3G KNOP1 HNRNPA1 HNRNPCL4 CHD5 RPP38 CCT8 ATXN2 KTN1 SRCAP WDR62 NRBF2 NHS CRK RAI1 DICER1 SKP1 RPS11 CCDC85C BRAP LRWD1 ELAVL1 NHSL1 RSL24D1 RPS3A ELOA C1QBP CYFIP1 ANKRD17 NGDN BRPF3 CRYBG3 SRP68 XRN2 FAM193A ZFR ACTN1 MYSM1 NCBP3 BPTF SF1 SPTY2D1 PGAM5 HNRNPA2B1 AP3M1 RPF2 GSR NUP93 USP14 CHTOP RAN CSTB CSDE1 PDCD4 MAGI1 OLA1 TEX264 RBMXL1 EIF4EBP1 STAU2 USE1 GTF2A1 TXNDC5 EPS15 YY1 VMP1 RRP15 NOP56 ATP2A2 KRT5 HSPH1 SON RBM25 DRG1 LARP1 CSTF2 KRT14 BCL2L2-PABPN1 DNAJC16 CAMSAP1 RPL27 H1-3 CIAPIN1 CRKL PRRC2A TIMM44 DLG1 CWC15 NOL7 ZFYVE16 HNRNPA1L2 ZNF451 LLPH PAK1IP1 NOP58 IFIT5 ZMYM1 TMEM209 DNTTIP2 COIL PSMD12 RPL7A INCENP KPNA3 PABPC1 SRSF3 PTPN1 SIRT2 TUBAL3 GTF2E2 ZC3H11A LSG1 ATAD2 HNRNPK TCF20 GGCT SCD BAG3 RAP1GDS1 USP36 TOP2A RSF1 SSB RPL14 BRIX1 TACC3 SLBP CWC27 TBCB EMC8 WDR43 MIER1 BUD31 MORC2 HLA-A GPATCH11 CISD2 MCM3 ACTB TRIR UNC45A CAPZB PCCA EIF3D SNAP23 CROCC TAF1 NBR1 VBP1 NONO RPS24 MGA DVL3 CUL4B RPL15 DOT1L ABCF1 PCBP1 BRD2 MPRIP NOL6 DNMT1 TMOD3 ZNF362 LPP UBTF ATXN2L SND1 HEATR1 IPO5 RBM11 XPC CALD1 NUP88 ELP4 MTREX MFAP1 SPCS2 ZMYND8 FBXO5 PSPC1 RPL10 KLC1 SF3B3 BEND3 AP3D1 SLX4 DSG2 SRFBP1 RMP64 NUP62 PPWD1 PAK4 SUB1 MTPAP MECP2 SENP2 SMC2 FBL RPS28 RANGAP1 PDCL PHF6 PDIA3 AHNAK BMS1 CPSF3 RASSF8 H2AC19 ZNF273 FSAF1 MPHOSPH10 C9orf78 ZCCHC8 ALDH3A2 SNX9 JPH1 RPS3 SORBS2 KHSRP NUCLEOLIN NUP107 TTF2 PSMD4 IPO9 AUP1 HDGFL2 TENT4B PRDX3 RRP1B WASHC2C RPRD2 SYNCRIP KIF11 NKAP CDK13 HMOX2 ESYT2 U2SURP PAF1 RBM6 CHMP2B NELFE NOM1 YTHDC1 PAPOLA EDF1 CCDC86 TXLNA SF3A1 PNISR NSRP1 WLS RPL3 EPB41L2 AKAP11 EPS15L1 UBE2I PRDX1 C12orf43 RANBP3 TTC28 CHD1 STBD1 TMEM33 LIMA1 DHRS7 EIF4G2 STT3A CEP55 RBM5 NACC1 KMT2A TRIM13 SNRNP200 PC CORO1C C11orf58 LAS1L ZNF830 PRPF6 SLC25A5 TRMT1L YWHAE RBM28 TCOF1 CHAMP1 RBM34 ELOVL2 SDE2 IRAK1 BCLAF1 PXN PDCD5 RRP1 EIF4G3 PPIL2 ZMYM3 AFDN SLFN11 TFDP1 KIF22 LRRC59 OSBPL8 PRPF31 RIF1 DCTN2 OSBPL11 RRP36 VIM DSP LLGL1 KRI1 TUBB2B ZHX3 USP7 HSP90AA1 FLNB AHCYL2 RASSF5 NOL11 FARSB BRIP1 IWS1 KIF1A ETF1 RPL21 CTTN DDX18 SEC22B STXBP4 PPP6R3 SET MTR ILKAP RPS23 PPFIBP1 CTBP2 DDX21 SF3B2 ATP1A1 HMG20A SSRP1 STAG2 ANKRD11 HPRT1 CSTPP1 TUBB2A TUBA1B HNRNPH1 MMGT1 PIAS2 FNDC3A ECD FUBP3 RECQL5 PYM1 TAGLN2 PAXBP1 CACTIN RAPH1 PEX14 CIZ1 PLCH1 POGZ MEPCE POLH EMD SAFB H1-10 SQSTM1 TOP1 HOXD13 VRK1 RBBP7 LBR MRE11 MYBBP1A PDLIM5 GPHRA MIF RPN1 MED1 DNAJC1 SURF6 LEMD3 CCDC137 BRCA2 ZC3H7A HDAC2 RBM15 SMARCE1 CRNKL1 CDK9 KIFC1 SETD2 HAT1 SUGP1 THOC7 BRD7 TUBB6 PKM DDX17 SMNDC1 STAT3 RALY NOP16 DSTN FTSJ3 TXNDC12 SART3 PMS1 TUBB CEP97 PLIN3 NEK9 PDAP1 ZNF512B YJU2 GPAT4 ZRANB2 RPL23A FIP1L1 EXOSC10 DEPDC1B RSL1D1 CCDC88A SMARCA1 COPB1 ATP5F1B ATAD5 TBC1D8 FHL1 ALYREF SRPRA NFIA DYNC1H1 SDAD1 WASHC2A PMPCB EEF2 TTK ABCB7 PPP1CC SLC25A6 DDX27 KPNA1 PRPF8 STAU1 ORC3 KDM2A NUP155 HACD3 CBS CCT2 PPP2R2A UBE2M ZMAT2 IGF2BP2 RPL34 PEBP1 DPYSL2 CDC73 CPNE5 UTP14A ZC3H18 MYO1B BCOR TADA3 PSME2 DDX56 HSPA9 SUGP2 DHX40 APOBEC3C PA2G4 CC2D1A HNRNPC LMNB1 UBXN7 MAP7D3 CDK11A RAI14 CEP170 DGCR8 EBNA1BP2 ATAD3A CDCA2 SORBS1 BCCIP SEC16A CCDC50 PLEKHG1 NOP53 ITPK1 MCM6 ENAH STARD9 CEBPZ SNRPD3 HM13 MAGOH SNX6 HNRNPH2 DDX42 MTHFD1 RRP7A ESS2 GTF3C3 USP22 LMNB2 PCNT CHERP ZC3H14 RPL13A DDX52 SEPTIN7 DHX29 ERCC6L PTPN2 ALMS1 JMJD1C PAK2 GATAD2B PCCB REPS1 SMCHD1 FASN ZNF281 PHC3 NOLC1 EZR SAR1A ZNF326 SF3B1 CDK11B KIAA1143 PFN2 TET1 TAF3 ANKHD1 ARFGEF3 SEC23IP NKRF LARP7 KIDINS220 WDR18 CD2AP TBK1 ZNF644 HDLBP INPP5F SUN1 RPS2 RPL8 GAPDH UBA1 ACTA1 AHSG RACGAP1 DYNLL1 DCTN1 WBP11 MLH1 PGRMC1 DCAF7 RPL13 DDX46 BRCA1 WNK1 UQCRC1 MACF1 CRACD IRS4 RBMX2 MTUS1 KHDRBS1 PTGES3 MAT2A ZNF146 RPL23 POLD1 IPO7 KDM3B CIC NSD1 KBTBD7 ARL6IP5 TAF15 POLDIP3 MIS18A CDV3 HLA-C PFKP NOP14 PLEKHA7 SKA1 NUMA1 NDC1 DNAJB1 KRT72 VDAC2 CKAP5 STK24 TOR1AIP2 UCHL1 RPA1 PPP1R9B EPB41 DBNL BTAF1 HOXB9 TPR SEC63 CTNNA2 CSE1L ARFGAP1 APBB1 ACACB TRIP11 FUS HTATSF1 DDX50 H2AC21 RTF1 ZNF318 SLX9 ZNF148 SLU7 CAMLG RFLNB BOD1L1 H3C15 ITGB1 CDCA8 TFIP11 GNL3L JCAD ZNF687 ABLIM1 SUPT6H ADD1 CDK5RAP3 HOXC13 GAPVD1 PTPN11 DNHD1 LARP1B WWOX ZCCHC17 MSH2 SRBD1 GNL3 CHD2 HMGB1 ITPRID2 NOL12 NUP205 ATP5PD DVL2 ZBTB33 RUVBL1 DHCR7 RP9 EEF1A1 HSPA1A ZC3HC1 LTV1 PALLD SPTBN1 HSD17B10 ARID2 JPT2 TCERG1 SENP6 MTA1 SRPK1 SRPK2 UBA52 EPRS1 NUP153 TOP2B NIPBL ARPIN-AP3S2 CDK12 MCM4 ATG2B SMC4 PPAN-P2RY11 TMEM214 CORO1B DNAJC8 CTNNB1 CCDC47 TEX10 TWF1 HSPA5 PLEKHA5 DBN1 PHACTR4 RAB35 C1orf52 ZKSCAN4 PHF8 TRIM9 SPTLC1 ARHGAP21 LRRFIP1 CMTR1 PIAS1 TP53BP1 NOL10 PPM1G NPLOC4 FAM91A1 GTF3C5 MCM7 MIS18BP1 RPS21 VCL CAMK2G RPL6 RPL27A ATRX SETX AKAP12 RNF169 PRMT7 DDX10 LCOR SOAT1 SH3GL1 SPEN RANBP2 CCDC174 GCN1 DVL1 ACTN4 NUP133 DHX15 RSBN1L EEF1B2 G3BP1 HSPD1 ADNP ZSCAN21 URB2 MTPN POLA1 HNRNPA3 SIN3B KIF4A H2BC17 WIZ PDS5B CLMN BLVRA ZNF629 ANKRD26 CKB EIF4H RPL4 FRG1 PPP1R2 RPLP0 GPX4 TRIM28 EIF4B LUC7L3 SNAP29 RBM26 CCDC6 STRBP PPP2R5D CCAR2 TLN1 CIP2A CEP44 LIG3 RCC2 ARF1 SOX9 KEAP1 MAZ VANGL1 ERC1 PFN1 RTF2 UTP20 CSNK2B H2AC4 RPL32 GPKOW DHX33 SRCIN1 DHX38 RHBDD2 PTDSS1 NMT1 STX5 CWC22 TTN USP5 TFAM KNTC1 MYO6 PDS5A PHIP SIPA1L1 TTC14 H2AZ1 CNN3 ADD3 NKAPD1 CCDC18 TNIP1 TRRAP SSR4 PDCD11 RBM27 LSM14A RPLP2 XAB2 LMAN1 HNRNPAB TES GLYR1 AP3B1 DPYSL4 ZNF280D CCT5 SARNP DPYSL3 RPS17 POP1 THOC2 CCDC138 TUBB4B ARL6IP4 SMN1 KRT16 EMSY AFF4 RPS9 TECR XRCC5 LEO1 PCYT1A VCPIP1 ENTR1 GNAS GPATCH1 SPDL1 KIAA1217 RPS4X TMX1 UBAP2 HSP90AB1 RPL29 RBM19 CEP152 WARS1 RAPGEF6 NSD3 PSMD11 RAB29 EIF4A3 MTA2 TTF1 ALKBH5 ATAD2B NFXL1 PUF60 AKAP1 SEPTIN9 RAB21 FAF2 PHF5A AP3S1 ATP5MF TUBB4A PARK7 BOLA2 HMGA1 CCDC124 TRIM25 RPS14 ACACA FXR1 PDLIM1 DKC1 LANCL2 SERBP1 YLPM1 RRS1 RBM10 KRT1 GTF2I NKTR RPS12 SCRIB WDR55 WRNIP1 SUN2 ZNF174 RAD18 TARDBP PTBP1 RDX G6PD UIMC1 SPAG5 LCP1 SCFD1 KIF14 HAUS6 TAF7 TUFM CDC23 SUGT1 USP33 NOL9 MCCC1 DUT BAZ1A ZBTB9 RPS15A TASOR2 AIMP2 CPSF6 XIAP NOSIP RAD21 H1-4 ATP5F1A SMARCA4 GEMIN5 FANCI SIPA1L2 CEP192 TPM1 CHD7 THRAP3 RPL18 FEN1 NPM3 SFPQ PRUNE1 ILF3 CDC42BPA ADI1 TFCP2 ESF1 MAP4 UBE2O VPS72 MSH3 STRN4 PDIA6 CANX STEEP1 WDR36 PRIM2 OFD1 CEP350 THOC3 RPL36AL SPART COPG2 UBAP2L STMN1 RUFY1 EIF4A1 RPS27 NASP DENND4C HCFC1 DDX24 SRRM1 PHAX SRP14 KPNB1 SAP30BP ZNF85 GTF2B PHF3 PFAS PTPN13 MYO5C SPTAN1 SLC16A1 ZNF598 USP10 PFKL PPIL4 PFKM RBM17 YKT6 ENO1 EGLN1 GMPS NEBL AHSA1 SRSF4 LIMD1 EIF5A NACA GNB1L FAM50A NUP35 TSR1 CLCN7 GART ACIN1 RANBP1 HDAC1 HRNR KMT2B AATF SRSF5 PKN2 NDUFAF2 SAR1B RPAP3 AKAP8L EIF4ENIF1 ABCD3 KIN USP54 ZYX UTP18 BAZ2A RBMX HNRNPL NANP RPS8 LYPLA2 CBX2 GAB1 BUD13 ZMYM4 UBFD1 JUP TOX4 RPL28 VARS1 GTPBP4 SNRPA1 DHX9 PRDX6 SRP54 NOL8 EPHA2 RPS16 GPRIN1 ADAR CHD8 PDCD6IP NUP98 GTF2E1 APC PRCC MLLT1 KRT9 RPL24 TFAP2A CBX8 ZDBF2 RIOK1 ATP13A1 NCK1 NAP1L4 HDGF PASK WDR46 SERPINH1 HSPA8 BUB1B ANKLE2 UHRF1 C1orf35 ZNF711 CAPZA2 BRD4 SYAP1 CCNT1 TEX2 REXO4 MRTFB POM121 BET1 FKBP8 EPB41L3 SPAG9 ACOT1 ACOT7 TJP2 SBNO1 LZTS2 GATAD2A CHMP4B CCDC59 KIF15 TXN ZNF622 SHTN1 NCAPH SNW1 SENP3 CAD SSX2IP HECTD1 HP1BP3 SLC1A5 ALDH18A1 DCAF13 NUP160 CFDP1 WDR3 SCAF1 AHCTF1 NOPCHAP1 PSME3IP1 LRRC40 LUZP1 YTHDC2 GNL2 PCMT1 BLM RBM39 IFT74 COMMD8 NUP188 SENP7 BAZ1B USP15 HERC1 TIPRL DDX49 NAP1L1 RCC1 FKBP3 SLC33A1 SRSF9 ANKRD52 RPL9 SCML2 KRR1 DDX54 PSIP1 STRN SRSF11 RSBN1 MAVS STIM1 CBX1 HNRNPM LARS1 VRK3 YTHDF2 PNN RABL6 ZC3H15 NVL PLS3 CYB5B RTN4 AHNAK2 CDC5L MCM10 ABR GLRX3 HIVEP1 SENP1 NUMB TMEM131 CMSS1 H1-2 H4C15 NAA15 ARCN1 WRAP73 PKMYT1 MXRA7 CENPF HMMR CCNK MAK16 MKI67 SIRT1 CNOT10 PEF1 CBX5 SOD1 DHX8 ERBIN RPS27L ZNF346 SKA3 FAM114A2 NSDHL PPP1R10 ATP6AP2 KRT25 SYNJ2 USP16 SUPT16H SMAP1 IGBP1 HNRNPDL DDX39B TXNDC9 PPIA PHB1 MIB1 MAP1B CTNND1 NSFL1C JPT1 MLLT6 BRWD1 DEK ABCA13 LENG8 RRP12 SYNJ1 EIF2A EHBP1 ZFP62 CCDC88C PLPBP NUDC RABEP1 IK NUP50 NSUN2 PES1 CBX3 PQBP1 NDUFAF4 SSR1 PREB LYAR ALB MBOAT7 GIGYF2 CTCF BLK ANK3 SART1 PHF10 UPF3B EIF5B HNRNPD MDC1 UBE2J1 SLC25A1 PPP1R12A CENPC HLCS MAPRE2 UBXN4 ARID4B DDRGK1 LRBA PPP4R3A FAM169A DLG5 CSTF2T RFC1 DIAPH1 GTF3C1 EXOC4 RPL5 POM121C HBS1L TRAP1 PEAK1 ZBTB21 TP53BP2 SIPA1L3 SRSF10 VDAC3 KRT6B TACC1 PPP1CA GPAT3 EEF1G FAM110B VAPA RARS1 KRT2 CYB5A EDC4 RPL17 RABL3 PHF2 TRIP12 PCBP2 PRRC2C TP53 CNOT12 XRN1 RINT1 UBP1 PALD1 IARS2 PRR14

Column: 41467_2019_13973_MOESM4_ESM.xlsx-AP-MS-Unnamed_2
Caption: to protein-protein interactions using affinity purification (AP) of tagged proteins40 or employing proximity labeling (BioID)4**1**  Supplementary Data 1
Genes (1414): SF3A1 RPS18 RPS29 H2AC19 ILF3 EIF3A RBBP4 SF1 RPL38 DDOST RPLP2 KPNA1 RECQL SPINDOC HNRNPA0 RPS23 DKC1 GEMIN5 HADHB EXOSC6 TXN2 CSTF1 YWHAH EIF1 CKB CAPRIN1 HDGFL2 SART1 BCCIP HDGF ZCCHC17 GATD3 MARCKSL1 FKBP5 SLC1A5 POLDIP3 FBXO21 SCRIB SUGP2 ATXN2 CAMSAP3 MRPS26 ALDOC HK1 CROCC2 XRCC6 EIF3M BZW1 PSMD12 EIF4G1 RRM1 ATXN2L PSMC4 ENO2 RAB14 ABCE1 COPG1 PAICS RPS4X NCKAP1 TES TNPO1 ST13 SFPQ EIF3I GOT1 PSMC6 PAK2 PSIP1 HSPA4L ACAT1 RPL8 EIF2S2 MDH1 ALDH1B1 RPS19 TUBB MRPL14 ANP32B KPNA6 APEX1 POLDIP2 BSG ARL6IP4 UBAP2 COPZ1 UBAP2L EIF4A3 PDCD4 HTATSF1 TUBB4A BUD31 PPP5C COPE DHX35 HYPK MCCC1 FKBP1A DDX41 DDX6 OLA1 EIF3B TMED2 PPP1CA SEPTIN9 NOP2 RBM39 HINT1 NUDT5 LUC7L SEC23IP PARP1 EEF1B2 CTTN PSMC3 NUP205 RAB8A HADHA NOP56 ENY2 HSD17B10 PSMD11 SF3A3 MAP7D3 RSRC2 COXFA4 ISYNA1 WARS1 RPS11 RPL31 AGPS DCTPP1 ACO2 UPF1 SLC25A11 TIMM13 TSN RPL29 ARPC2 EPB41L3 MYH10 MCCC2 CPSF6 AP3B1 RPS20 TALDO1 AIFM1 GADD45GIP1 PEBP1 EXOSC8 EIF4B PRPS1 ZMAT2 BUB3 TFAM SCAMP2 ATXN10 ITGB1 FH CDC5L MYBBP1A DPM1 SSR4 ZFP91 BTF3 NCAPH PDIA3 ORM1 PPM1B CANX LDHA RANBP2 NTPCR RPL30 CCDC47 GSPT1 USP7 MKI67 HNRNPA3 COPS2 LBR CNN3 PSMD3 LARP1 QPCTL FLNA YWHAZ MYH14 RBM14 YTHDF2 SLC25A6 USP9X MANF IARS2 GTSE1 UBE2I ANP32A PSMD14 ACTR3 DNAJC10 NANS SERF2 CAD MSH6 RPS26 IPO9 NKRF TPD52L2 FKBP8 SRP54 VPS26A TRMT1 CSNK2A1 CALM2 CDKN2A CCT4 ZRANB2 CUL2 NME1-NME2 SEC24C USO1 ECPAS RPS8 EFTUD2 DES MAPK1 ALDOA PEG10 IPO7 EIF2S1 ELP1 GMPS CLASP2 NIPSNAP1 SEC31A TXNDC12 ELP3 RPS15 ESD TARS1 CNP MAGED2 UQCC2 COPRS ENDOG CAND1 CAPZB UGGT1 SPTLC1 RPA2 PRMT5 TNPO2 USP5 H2BC18 FAM3C SRSF3 DIABLO AP3M1 MRPL34 TFG PSME2 PFN2 SKIC8 NAP1L1 CDK9 SNRNP40 ELOB IMPDH2 RPL17 MYH9 CIRBP PPP2R1A ALDH1A2 SNRNP70 LSM8 FKBP3 SARS2 RPS27 RPL18 GNPAT ARPC1A RAB10 HACL1 C3 PDLIM1 CBS MTHFD1 DNAAF5 RAB3GAP2 DHX15 VPS29 NPEPPS ATP6V1E1 DPYSL3 PNPT1 RPS28 MSN SRPRA C1QBP RPL36 DARS1 RSRC1 NELFB DNMT1 ATP5F1B HSPA1L DNAJC8 IVNS1ABP MATR3 HINT2 SRSF6 ACTR1A FXR1 RPS27L HAT1 MORF4L2 SEC22B GPI DDX39B RFC5 JPT2 H4C15 FARSB ALDH18A1 RPL11 PYCR2 SMC3 EDF1 PC DNAJA2 ILF2 CTPS1 TF PSMA4 TMBIM6 IGL EWSR1 XPO1 PTGES3 CYFIP1 SNRPA1 VCL TSLIG3A PFDN4 ACTN1 GNS RPS19BP1 RBM17 UBE2O GNL3L ACADM GIGYF2 RFC4 PDAP1 RPL12 MOB2 KRT5 KPNA4 KRT19 RPL9 DDX19B TUBB6 SPIN1 SND1 FAF1 GSTO1 RPL19 PSME1 RPA3 ELAVL1 ARRB2 PNP HUWE1 DDX46 STAM RBBP7 IDH3A PRPSAP2 NOP58 PHGDH YWHAE HNRNPH2 ARF1 CDK2 PSMD8 FASN DRG1 PHF6 ACSL4 KRT8 DDX21 NELFE PSMB7 CAMK2D LRPAP1 FMR1 NAE1 PPA1 DDX42 PNISR TUBB2B TSLIG3B ATP6V1A RPL37A ZNF593 MCM4 RPS3 DIAPH1 GPATCH1 AP3S1 GLRX3 KPNA2 CSNK1A1 TRIP6 MTPN NUP54 RBBP6 TPM3 STUB1 ABCB7 FKBP4 EIF5B CARM1 U2AF1 NSDHL GPX4 CAPZA2 PRSS1 SLK PPP4C RAB21 SDHA UGP2 PDIA6 EEF2 AKT2 DENR YBEY TPI1 RSU1 PRP4K OPA1 TLE3 CYB5R3 LTA4H CORO7-PAM16 PPIL4 HSP90AB1 CHCHD1 DNAJC7 FAM133B DSTN TMPO TMCO6 TCOF1 TMA7 ALDH3A2 FSCN1 RTN3 KHSRP NARS2 PSMD13 DHX9 PPIB WBP11 CKAP2 SRPRB RPS13 EIF3H ZC3H15 COPB1 TUBA1A STRAP HSPA8 KIFBP CPD MAP7 SF3B3 ALYREF EIF4A2 PABPC1 NUDT21 TWF1 PSMD10 RAD50 AFDN NDUFS2 RPL6 ZYX RBMX MTRFR TXNDC9 LRRC47 MYL12B TUBA1B PTS HNRNPR DARS2 APRT FAM162A PFDN2 PMPCB CWF19L2 RPS17 GNB1 CCAR2 BCLAF1 BCKDK RBM12 LSM14B PLD3 CKAP5 BAG6 MARCKS KRT2 SRP72 VAPB SEC61A1 STT3A RPL28 CCT5 SLC16A1 SSR1 TLN1 MTHFD2 BRIX1 SRRM1 LAMP2 CD2BP2 HNRNPF MAP3K7 RPS2 PRPF6 SKA1 AHCY GTF2F1 XPO7 ROCK1 GPX1 IDH3G AP1B1 CBX3 EIF4G2 GLOD4 SLIRP SAMHD1 GSTK1 DBNL SEC23A S100A10 NUP133 CS SUMO2 TARDBP PSMB3 TRMT10C APOA1 SRP14 LSM3 VAPA RPL27A SNRPD2 GOT2 CYFIP2 IQGAP2 SSBP1 TCEA1 FBL SEC61B NT5DC2 POLR2E KRT9 NCBP1 PDK3 FRG1 PRPS2 TBC1D31 HSPH1 SRSF1 DUT SHMT2 CMBL RPS3A PSMB6 BCS1L MSH2 PIN4 SUCLG2 PRIM2 SREK1 KRT14 RSL1D1 FANCI HNRNPL PRPF4 ACADVL G3BP2 UBA1 EEF1G RPL21 HSPD1 PACSIN2 OXCT1 RPL4 CCDC124 KPNB1 MRE11 UBE2N GTF2F2 CALD1 COIL NUCKS1 TUBB4B SRP68 PFKL MXRA7 C1orf35 HNRNPD RPL27 EIF2S3 WDR1 SNRPD1 IGF2BP1 MYL6 TPP2 SYAP1 RAB9A GANAB PRDX2 SERPINH1 PDK2 MAPRE1 TRIM21 G6PD RPS14 PHAX RO60 CSDE1 PITRM1 HSPA4 ERGIC3 PDCD6IP CD2AP PSMD6 SET TXN UQCRC2 SLC25A5 USP39 RPSA COPS7B DDX3X SART3 HEXB GPD2 RAN PIP5K1A PSMC2 RAB7A COPB2 EIF3L RPA1 EPPK1 ENSA TMX1 U2AF2 DDX23 FANCD2 NOMO2 ACLY SUCLG1 PRDX1 PLOD1 ASNS DNAJB11 RDX PFDN6 KAT6A LUC7L3 SNCA ACAA2 MAT2B ABLIM1 PMPCA H1-4 EIF6 RAB1B LIN7C EIF4E DHX38 PPIA GART PAK4 GFPT1 EPB41L2 TRA2B PCNA ECI2 RPL32 RUVBL1 MAD2L1 PRPF38B CLPX RCN2 LETM1 GTF2I NFU1 TIMM50 LYAR XPO5 STMN1 COX5A PGRMC1 SRSF7 PSMC1 ARPC4 CERS2 RPL24 TRAP1 SUPT5H PPM1G HNRNPAB A2M HDHD5 HMGN2 STK38L ANXA2 GLS EIF3G SF3B4 G3BP1 DHX29 CSNK2B ZNF326 KRT10 SNRPC CCT3 ERH RPS15A KHDRBS1 SAP30BP CMAS POTEE PPT1 ABI1 RAB1A DDB1 RAB11A CAPN2 RACK1 SYNCRIP DNM2 ETFA IBTK RTRAF SRSF2 ANXA1 ZFYVE16 SGTA MRTO4 ELOA DPYSL5 PCNP RBM8A RPS5 STK24 NUFIP2 NSRP1 ACTA1 HNRNPDL PRDX6 TBC1D10B DCAF7 SREK1IP1 EIF3E SRRT LCP1 RPS21 ZNF511 P4HA1 DNAJA3 ACAT2 CUL1 LRPPRC CALR TFIP11 SLAIN2 MAP2K2 FEN1 HSD17B4 HSD17B12 OAT IDH2 THOC2 STIP1 EPS15L1 NDUFS3 SF3A2 MAP2K1 CYB5B IRS4 HNRNPK CLIC1 CSNK2A2 NOLC1 EPB41 PRCC MRRF FARSA GRPEL1 XRCC5 C19orf53 PIN1 RPL7A TOP1 UBA52 CAP1 PCBP1 NUCB1 AP1M1 RAB11B TBCA ARF5 ANP32E HMGN1 PDLIM5 CYB5A HDAC1 ATP5F1A RPL18A NME4 LUC7L2 RANGAP1 GTF2B MMS19 PGAM1 YBX3 EIF1AX ESYT2 CSE1L SEPTIN8 SNRNP200 KRT1 PFKP LARP4B MAP1B PRMT1 FAM32A RPL36A-HNRNPH2 RNF40 METTL16 HOOK2 GPS1 HNRNPUL1 ALB IQGAP1 CDC37 ADSS2 ARGLU1 BCAP31 SMC2 SEPTIN2 NAA15 NAA10 RPS16 PRPF8 LSM14A CLPB AAR2 SHMT1 HEXIM1 CHERP HARS1 EIF4E2 DNAJA1 FHL1 KRT78 RAB35 CCNT1 CCNB1 RTCB AARS1 NONO CFL1 IDE CDC42 PRPF3 SLTM SORD UBQLN1 RPL10 EIF2B1 MCM6 VARS1 RPLP0 RPL3 PSMD2 CP ATP2B1 TAB1 ACOT7 NARS1 HMGB1 METTL25B BRI3BP GDI1 CLNS1A CSTF2 TSFM ERP29 WDR33 RPS25 CACYBP CCDC59 ARL8B PSMB2 RPLP1 RPL7 PSMA1 HSP90B1 TACC3 PA2G4 RTN4 NAMPT LSM12 PSMB5 CHCHD2 PPIG CADM1 YARS1 COPS7A SSB FDFT1 LSM4 CAMK2G DAD1 KNOP1 EIF3D RPS7 HNRNPU RBM10 RAE1 LRRC59 EMD CSTB ESYT1 AMD1 PTPN11 PSMB1 NUP62 HPRT1 RPL26 H3C15 U2SURP RAB5A PPA2 SEPTIN6 OSBP CYCS ATP2A2 COPS8 E2F7 PRRC1 SNRPD3 PSMA5 ATP5F1C CCT7 RRM2 SDF4 HNRNPCL1 TTN HNRNPA1L2 HSPE1 SAE1 DAZAP1 CDK1 RAP1A FIP1L1 GET3 MCM7 TRIR RPL14 EEF1D EIF2D H2AZ1 ETFB PPP2CB PCMT1 RPL35 YARS2 CCT8 ATP1A1 YBX1 CAST HNRNPH1 POLR2B SPAG9 RPL23A SCAF11 SCO2 GLO1 RPL23 ZNF318 NCAPD2 ALDH5A1 FKBP10 REEP5 TTC1 DDX17 DCXR TPM4 RBMXL1 GNAI1 SKP1 IDH3B GTF2E1 PSPC1 CIAO2B MOB1B SF3B1 SEPTIN11 VIM COQ8A AFG2A PLAA H1-3 MYCBP NOC4L PSMA6 TMX3 PBDC1 LDHB TRIM25 SNRPB EDRF1 KCTD12 PFDN5 SRM DNAH8 ACSL3 RPL10A EIF2B4 NME1 NKAP FUBP1 PRPF31 ABCF2 RPS9 NUP93 HMGB3 USP10 HMGA1 ANKFY1 DEK HNRNPA1 DYNLL1 API5 IGF2BP2 BOLA2 CDK11A ARCN1 RPL5 NASP SDF2L1 DNAJB1 HNRNPM KRT18 SNW1 NPM1 MRPL12 RP9 ALDH2 ECHS1 HSPBP1 VAMP3 RANBP1 ZNF638 SNRPF PPIH UNC45A RBM14-RBM4 WDR77 QPCT ATP6V1B2 HLA-C POLD1 CWC25 PLS3 GNG5 SARNP TXNDC5 MAT2A LAP3 ACAP2 CHMP4B GAPVD1 LONP1 GAPDH PRRC2C PDCD5 AHCYL1 EIF4G3 CAPZA1 ACTN4 IPO5 PPP4R3A RBM27 VBP1 SRI VAT1 H1-10 ACACA PDCD6 EIF5 PSAT1 SMC1A USP14 PRDX3 TTLL12 IPO8 VPS35 RNPS1 NSFL1C KIF5B DDX5 AP3D1 ATP1B3 PPP2R2A PRRC2A RBM26 ENO1 TUFM PIP4K2C C11orf58 PPIL3 GCN1 PPM1A EPHX1 PABPC4 TMA16 SELENOH ATP5IF1 CHORDC1 SRSF11 PPIF ADSL MAGOH BRCC3 SYNE2 CHP1 EIF4H PCBP2 DNAH17 CPSF7 COPA ATP5F1D RBM33 TMEM109 PGD EEF1A2 PPP1CC YWHAB KRT12 DLD HDLBP YTHDF1 DHX36 SUGT1 CKMT1A NUDC HSPA1A AFF4 ZNF207 MTHFD1L SRRM2 FUS TRIM28 ME2 CDV3 ALDH7A1 HNRNPA2B1 PPAT SNRNP27 POLA1 RPS6 CPVL RPL36A PRPF38A LYST FDPS UBA2 PDXDC1 BASP1 PSMG1 SMC4 MESD PRPF19 RPN2 SFXN1 CCT2 TAF15 PSMB4 TCP1 SNAP29 NOSIP SPART ARHGDIA RFC2 CSRP2 PFAS RPS10 HADH MCM5 SPC24 PDIA4 NOP14 RPL34 THOC3 PFKM SRSF5 EEF1A1 FLNB SLC25A3 SRP9 LGALS3 RPL15 EIF3K RPL13A NAXE NACA RCN1 PSMA2 UCHL1 CLUH BLVRB MFAP1 MTA2 EIF3F FAM50A ISOC1 SCAMP3 RAB5C TOMM34 PRIM1 TECR RUVBL2 PPP2R1B MYT1L RBMX2 YWHAQ PRDX5 RAP1B CLPP PUF60 EML4 RPL22 CCNT2 IBA57 CIRSR COX4I1 NDUFAF2 MCM2 PGK1 AK2 DCTN2 MDH2 NADK2 DPYSL2 KRT80 GDI2 LSM2 YWHAG SOD1 SLU7 MCMBP HSPA9 RBM3 EIF3C COPS6 CBR1 AHSG ABCF1 TBCB RAD23B ACTR2 C4B TRAPPC5 H1-2 AHCYL2 RRP1B TKT KPNA3 XRN2 TPT1 PFDN1 NDUFA5 GLUD1 USP11 P4HB ATP6V1H GSTP1 EIF3J CRIPT COPS3 CCT6A ETF1 RIOK1 MCM3 PSMD7 NPLOC4 HNRNPC NUCB2 COQ8B BTF3L4 SBDS RPL35A USP15 HSPA5 RPN1 PSMA3 LMAN2 DDX56 NSUN2 PSMD1 SERBP1 SEPTIN7 NIFK TIMM44 LSM7 PRPSAP1 EIF4A1 LSM6 PQBP1 PSMA7 LARP7 PRKCSH DDX1 SMNDC1 FAU HECTD1 ACBD3 ARPC5 PSMC5 PARK7 PKM IGF2BP3 EIF2B2 TAGLN2 CPNE3 HSP90AA1 TXLNA ELOC PTBP1 ALDH9A1 WDR83 RAB18 NAA50 HMGB2 SNX2 SNU13 ELAC2 NUCLEOLIN VCP HACD3 ASF1A SUB1 COPS5 AARS2 EMG1 FASTKD4 ATAD3A ATIC CALU KLC1 RAB2A ACOT9 PRKDC UBQLN2 RCC2 RAVER1 PPP6C COPS4 NFS1 PTMA THRAP3 PFN1 RPS24 CADPS2 SH3GLB1 ECH1 PSME3 TUBB2A KIF11 RNPEP STK38 FXR2 NUP155 ENAH EZR RPL13 AHSA1 CCAR1 HDAC2 AKAP12 TUBAL3 DNM1L COPG2 ATP5PO SACM1L MRPS12 HYOU1 IPO4 EIF5A ACTB

Column: 41467_2019_13973_MOESM6_ESM.xlsx-CTNNA1-node1
Caption: employing proximity labeling (BioID)41. Single-shot analysis of AP-MS and BioID-MS experiments (2 biological × **3**)  Supplementary Data 3
Genes (9): TJP1 CTNNB1 CTNND1 CTNNA1 JUP CDC5L ACTN1 CDH1 CDH2

Column: 41467_2019_13973_MOESM6_ESM.xlsx-CTNNA1-node2
Caption: employing proximity labeling (BioID)41. Single-shot analysis of AP-MS and BioID-MS experiments (2 biological × **3**)  Supplementary Data 3
Genes (9): TJP1 CDH1 VCL CDH2 CTNNA1 CTNNB1 AXIN1 ACTN1 JUP

Column: 41467_2019_13973_MOESM6_ESM.xlsx-EIF4A2-node1
Caption: employing proximity labeling (BioID)41. Single-shot analysis of AP-MS and BioID-MS experiments (2 biological × **3**)  Supplementary Data 3
Genes (10): EIF4E EIF1 EIF4G1 PAIP1 EIF4G3 EIF4B PABPC1 EIF4A2 EIF4A1 EIF4G2

Column: 41467_2019_13973_MOESM6_ESM.xlsx-EIF4A2-node2
Caption: employing proximity labeling (BioID)41. Single-shot analysis of AP-MS and BioID-MS experiments (2 biological × **3**)  Supplementary Data 3
Genes (10): EIF4G3 EIF4A1 PABPC1 EIF4E EIF1 PAIP1 EIF4A2 EIF4G1 EIF5B EIF4B

Column: 41467_2019_13973_MOESM6_ESM.xlsx-LMNA-node1
Caption: employing proximity labeling (BioID)41. Single-shot analysis of AP-MS and BioID-MS experiments (2 biological × **3**)  Supplementary Data 3
Genes (9): MAPK1 MAPK3 CDC5L SUN2 FN1 HRAS LMNA LMNB2 EMD

Column: 41467_2019_13973_MOESM6_ESM.xlsx-LMNA-node2
Caption: employing proximity labeling (BioID)41. Single-shot analysis of AP-MS and BioID-MS experiments (2 biological × **3**)  Supplementary Data 3
Genes (8): MAPK1 LMNA MAPK3 VCL CASP6 EMD LMNB2 FN1

Column: 41467_2019_13973_MOESM6_ESM.xlsx-MEPCE-node1
Caption: employing proximity labeling (BioID)41. Single-shot analysis of AP-MS and BioID-MS experiments (2 biological × **3**)  Supplementary Data 3
Genes (8): CDK9 HEXIM1 PRPF31 PRPF3 MEPCE LARP7 HEXIM2 LSM6

Column: 41467_2019_13973_MOESM6_ESM.xlsx-MEPCE-node2
Caption: employing proximity labeling (BioID)41. Single-shot analysis of AP-MS and BioID-MS experiments (2 biological × **3**)  Supplementary Data 3
Genes (9): HEXIM1 PRPF3 SART3 MEPCE PRPF31 CCNT1 HEXIM2 CDK9 METTL16

Column: 41467_2019_13973_MOESM6_ESM.xlsx-NIFK-node1
Caption: employing proximity labeling (BioID)41. Single-shot analysis of AP-MS and BioID-MS experiments (2 biological × **3**)  Supplementary Data 3
Genes (10): FTSJ3 NOP2 NSA2 BRIX1 RRS1 MRTO4 RPF2 GNL3 EBNA1BP2 NIFK

Column: 41467_2019_13973_MOESM6_ESM.xlsx-NIFK-node2
Caption: employing proximity labeling (BioID)41. Single-shot analysis of AP-MS and BioID-MS experiments (2 biological × **3**)  Supplementary Data 3
Genes (10): GNL3 MRTO4 EBNA1BP2 DDX18 BRIX1 NOP2 RPF2 RRS1 NIFK FTSJ3

Column: 41467_2019_13973_MOESM5_ESM.xlsx-Genes-Unnamed_1
Caption: tagged proteins40 or employing proximity labeling (BioID)41. Single-shot analysis of AP-MS and BioID-MS experiments (**2**)  Supplementary Data 2
Genes (142): KBTBD6 SLU7 PGRMC2 NUP98 SUN1 EMD DHX38 ATP6AP2 PRR14 USP33 PIAS2 OLA1 LMAN1 CLCN7 RAI1 CMTR1 EMC8 NSD3 NSD1 VRK2 ALKBH5 DEK LBR PUS7 VAPB WIZ C1orf52 C9orf78 CWC27 ZNF281 BBX BAZ2A DDRGK1 CACTIN CAMLG WRNIP1 HMOX2 STIM1 NDC1 FAM50A CDKAL1 ZKSCAN4 ZNF512B SUN2 PIAS4 BUD31 UBE2J1 TEX264 APRT PKMYT1 SRPRA ZSCAN21 GPATCH4 TMPO LMNB2 ESS2 UBXN7 CDCA2 NUP107 ITGB1 TMX1 KNOP1 AHCTF1 TOP2B TMEM214 KDM2A TPX2 MASTL PINX1 RBM6 INCENP PTPN2 LEMD3 LMNB1 NUP35 TMEM209 PPIL4 CCDC47 BRIP1 GPATCH11 DNTTIP2 YKT6 VAPA HELLS STX5 MECP2 ZNF384 LSG1 RFC1 TOR1AIP1 ANLN MMGT1 NUP153 NUP133 POM121 NUP50 SMPD4 LRWD1 CISD2 NSD2 SUGP1 MCM3AP VMA12 SEC22B LRRC59 YJU2 RPA1 TSR1 NUP155 XRCC6 REXO4 ZNF280C MAGT1 PGRMC1 WDR70 RGPD6 PGK1 TOP2A PCYT1A TMEM201 SEC63 PSIP1 NFATC2IP SLC33A1 STEEP1 SENP1 ALDH3A2 NOSIP STT3B SENP6 ZMAT2 KIAA1143 HLTF RAB7A RSF1 FAM169A GTF2E1 PPIL2 RBM22 ZNF148 CFDP1 PTPN1

Column: 41467_2019_13973_MOESM5_ESM.xlsx-Genes-Unnamed_2
Caption: tagged proteins40 or employing proximity labeling (BioID)41. Single-shot analysis of AP-MS and BioID-MS experiments (**2**)  Supplementary Data 2
Genes (154): PES1 XRN2 ESF1 NVL SET DDX49 BRD3 IK ITPR3 EXOSC9 MYBBP1A ZNF384 RPL5 PRPF31 SENP3 BLM C1orf35 SURF6 YTHDC1 DDX52 SIRT1 DDX5 DDX31 NOP56 ILF3 NOLC1 ZC3H18 LAS1L MPHOSPH10 ZMAT2 RBM34 POLR1E NOL10 PPP1CC CCDC59 CEBPZ ZNF273 SPTY2D1 STEEP1 DNAJC8 ADAR DDX24 DHX33 NOC3L RRS1 TAF3 PARN NUP188 UBTF TOP2B TNPO3 NOP53 NPM1 GNL3L DDX55 EXOSC10 NUCLEOLIN MORC2 RECQL5 XPO1 ZNF106 URB1 MKI67 UTP3 NOL9 NAT10 DDX56 USP36 UTP20 NKRF RP9 ATAD5 HEATR1 DNTTIP2 KRI1 AFF4 UTP14A BUD13 RRP1B BRD2 LENG8 PHF8 LYAR WDR36 PPM1G NOL11 DDX21 PPAN-P2RY11 NSD1 EBNA1BP2 RRP12 RBMX2 ELOA WDR43 TCOF1 BMS1 COIL SDAD1 KNOP1 RSL1D1 WDR3 AATF DDX54 FAM32A SLX9 ATP2A2 CENPC RADX RBM19 LEO1 ANKRD11 GTF2F1 RTF1 DDX50 C18orf21 DHX37 DKC1 NCBP3 URB2 RMP64 RRP8 NOP14 PINX1 NOL8 ZSCAN21 NOM1 REXO4 DDX10 FTSJ3 PDCD11 RBM28 TEX10 NOP58 DDX27 SRFBP1 NUP205 GPATCH4 GNL3 PUM3 RRP15 GNL2 TRMT1L MFAP1 NOP2 DDX18 GTPBP4 MCM10 USP9X MEPCE NUP85 HMGN2 ANP32E MDN1 NOC2L

Column: 41467_2019_13973_MOESM5_ESM.xlsx-Genes-Unnamed_3
Caption: tagged proteins40 or employing proximity labeling (BioID)41. Single-shot analysis of AP-MS and BioID-MS experiments (**2**)  Supplementary Data 2
Genes (45): DDX17 EIF4G2 HNRNPA3 PABPC1 FAM120A DDX3X LSM12 EIF4E EIF3M EIF2S3 EIF4G3 EIF3L IGF2BP3 HNRNPM EIF3A ELAVL1 EIF3G PRRC2A FXR1 EIF4A2 EIF4G1 USP10 EIF3J EIF3E EIF3K CSNK2A1 FMR1 RPL7A ZFR EIF3H EIF4A3 NUFIP2 FXR2 EIF4A1 PRRC2C EIF3F DDX5 DHX29 RPL15 IGF2BP1 EIF3I PDCD4 EDRF1 EIF3D EIF3C

Column: 41467_2019_13973_MOESM5_ESM.xlsx-Genes-Unnamed_4
Caption: tagged proteins40 or employing proximity labeling (BioID)41. Single-shot analysis of AP-MS and BioID-MS experiments (**2**)  Supplementary Data 2
Genes (54): RPL3 CDK9 ENDOG RPL13 NUCLEOLIN ZNF511 GLB1 RPL7A LSM3 MEPCE SART3 RPL5 HP1BP3 HEXIM1 CHCHD2 RPL6 METTL16 LARP7 RPL9 C1QBP RPL28 SRSF5 SART1 PPIH RPL21 LBR RPL11 HNRNPR RPL13A RPL4 RPL7 YTHDF2 RPL18 CCNT1 RPL8 KPNA2 DDX21 FAM133B CMAS SET RPLP1 RPL23A RPL15 PRPF3 YBEY RPL27 KPNA4 ILF2 NPM1 RPLP2 SNU13 PRPF4 SSB CCNT2
